Paper: PMC10240432
Source: Rummagene, which extracts columns of genes from supplementary tables. Genes are given as human symbols even where the study used another organism, and not in the table's order.

Column: gs-12-05-664.pdf-4-Stage
Genes (22): ARHGAP36 B3GNT3 C7 CCL21 CHI3L1 CITED1 CLDN16 CRABP1 GABRB2 GDF15 IGSF1 MFAP4 MYOC SCARA5 SEMA3D SFTPB SLC5A5 SLC5A8 SLIT1 TMEM215 TMPRSS6 ZCCHC12
